Paper: PMC13506675
Source: Rummagene, which extracts columns of genes from supplementary tables. Genes are given as human symbols even where the study used another organism, and not in the table's order.

Column: 12026_2026_9830_MOESM1_ESM.docx-0-ACD
Genes (22): BARD1, CDH1, DICER1, ATM, DDB2, BMPR1A, CDC73, CDK4, AIP, CDKN2A, BRCA1, APC, CDKN1B, AKT1, BAP1, CTRC, CASR, CEBPA, BRCA2, BRIP1, CHEK2, BLM

Column: 12026_2026_9830_MOESM1_ESM.docx-0-DIS3L2
Genes (22): GALNT12, GATA2, EPCAM, FANCG, FANCC, FLCN, GPC3, FH, ERCC5, ERCC4, FANCB, FANCM, FANCA, FANCD2, FANCF, ERCC2, FANCI, ERCC1, FANCL, ABRAXAS1, FANCE, ERCC3

Column: 12026_2026_9830_MOESM1_ESM.docx-0-GREM1
Genes (22): KIT, NBN, MET, MSH6, KIF1B, PHOX2B, MAX, PALB2, NF2, NTHL1, MEN1, MUTYH, NSD1, MLH1, LZTR1, MSH2, MRE11, PDGFRA, MITF, NF1, HOXB13, MSH3

Column: 12026_2026_9830_MOESM1_ESM.docx-0-PIK3CA
Genes (22): SDHC, RAD51, RB1, SDHB, RECQL4, PTEN, RAD51B, RAD51D, RINT1, PTCH1, RHBDF2, SDHAF2, PMS2, RAD50, POLD1, SDHA, RET, RUNX1, POLE, RAD51C, POT1, PRKAR1A

Column: 12026_2026_9830_MOESM1_ESM.docx-0-SDHD
Genes (20): WT1, TP53, TSC2, XPC, STK11, SMARCB1, SMARCA4, SLX4, XRCC2, SPINK1, SMARCE1, TSC1, TERF2IP, TERT, SUFU, SPRED1, VHL, XPA, TMEM127, SMAD4

Column: 12026_2026_9830_MOESM2_ESM.docx-0-DNA_hotspot_mutations
Genes (13): AKT1, CDK4, BRAF, ERBB3, ALK, ARAF, CD274, ERBB2, EGFR, CDKN2A, AR, AKT3, AKT2

Column: 12026_2026_9830_MOESM2_ESM.docx-0-DNA_hotspot_mutations_1
Genes (14): CTNNB1, FGFR1, ERBB4, PTEN, FGFR3, MET, PIK3CA, ERBB2, ERBB3, KRAS, EGFR, ESR1, CHEK2, FGFR2

Column: 12026_2026_9830_MOESM2_ESM.docx-0-DNA_hotspot_mutations_2
Genes (15): IDH2, GNAQ, GNAS, ALK, HRAS, FLT3, BRAF, ESR1, FGFR3, IDH1, FGFR4, EGFR, GNA11, AR, FGFR1

Column: 12026_2026_9830_MOESM2_ESM.docx-0-DNA_hotspot_mutations_3
Genes (12): MAP2K1, NRG1, MAP2K2, KIT, FGFR2, KRAS, MET, FGFR3, NRAS, NTRK2, NTRK1, MTOR

Column: 12026_2026_9830_MOESM2_ESM.docx-0-DNA_hotspot_mutations_4
Genes (12): NTRK3, NUTM1, PIK3CA, ROS1, SMO, RSPO2, RAF1, RET, TP53, PTEN, PDGFRA, RSPO3
